Paper: PMC12357170
Gene lists read by software from the paper's tables and supplementary files (Rummagene). Names were converted to human gene symbols, whatever the organism studied; row order is not kept.

Column: CNR2-8-e70306.nxml-TABLE_1-Gene
Genes (5): FUOM, GAPDH, H2BC21, LAMTOR4, PRKCQ

Column: CNR2-8-e70306-s002.pdf-0-TAPBP_KRT17P8_HLA_DQB1_CD70_MTMR4_CIAO2B
Genes (263): ABTB3, ACVR1B, ADAM12, ADAMTS17, ADCK2, ADD2, ADM, AGAP3, ALCAM, APBA3, APOL6, APRT, ARG2, ARHGEF39, ARID1A, ASPNAT, ATP8B4, B3GAT1, BAG3, BCL2L13, BIRC2, BLOC1S2, BRD7, BTAF1, C18orf54, CABLES2, CALY, CASP2, CATSPERG, CCDC126, CCNA1, CCS, CD247, CD53, CDCA7, CEACAM3, CHD1L, CHST10, CHUK, CISD1, CMPK2, CNPY3, CNPY4, COL8A2, COLGALT1, COMMD4, CPQ, CPVL, CRELD1, CTTNBP2, CXCL9, CYB561, CYB5D2, CYTH3, DAB2, DAXX, DCBLD2, DCLRE1C, DDR1, DDX11, DDX59, DEPTOR, DERA, DGAT1, DHRS1, DNAJA4, DNHD1, DPCD, DYM, EEF1A1, ENKUR, ENPP4, ENTPD6, EPHB3, EPHB4, ETFA, FAM89A, FANCD2, FBRSL1, FRAT1, FUOM, FXYD5, FXYD6, GAL3ST4, GALK1, GAPT, GGCT, GGH, GID4, GOLGA8A, GPANK1, GPR20, GPR35, GPSM2, GSDMB, GSTK1, GTF2H1, GZMM, H2BC21, HDAC4, HEMK1, HEXIM2, HIVEP1, HMGCR, HMGN1, HRK, HSPA1A, IGHMBP2, ISL2, ITGA7, ITM2C, JAKMIP2, KARS1, KIF1B, KLF2, KLHL6, KLRC3, KPNB1, KRT86, LAMTOR4, LDAH, LEF1, LMO4, LONP1, LRFN4, LRRN3, LY86, MAGEF1, MAPK3, MCFD2, MDGA1, ME3, MEOX1, MINDY1, MMD, MORN3, MPI, MPP2, MRPL11, MRPL21, MRPL52, MSH2, MT2A, MTMR3, MXRA8, MYH9, MYO16, NAALADL1, NDUFS5, NFE2L1, NFIC, NICN1, NOC3L, NOD1, NOD2, NOP53, NRN1, NSUN6, NUB1, OPRL1, ORMDL3, P3H3, PDCD10, PDE5A, PERP, PFKP, PGAP3, PKIA, PLBD1, PLD3, PLIN3, POC5, POLR2A, POLR2E, POLR2J3, PPDPF, PREP, PRKCQ, PRRC2A, PRSS21, PTCH1, PTP4A3, PVRIG, PWWP3A, PYHIN1, R3HCC1L, RBM11, RIPK1, RPA1, RPH3A, RPS5, RSAD2, SALL4, SBF2, SBK1, SCAPER, SCARA5, SCD, SCIMP, SCN3A, SCN9A, SEC31B, SF3A1, SGCB, SH3YL1, SHC1, SIRPD, SKIC2, SLAIN2, SLC25A13, SLC25A37, SLC35E1, SLC66A3, SNAPC4, SPI1, SPOCD1, SPRY2, SPTBN5, SSRP1, STAMBP, STARD5, STK32B, STON2, SURF2, TAFA2, TBC1D9B, TCF19, TIGD7, TIMM22, TLNRD1, TMCC1, TMCC3, TMEM268, TMEM38A, TNFRSF25, TOMM7, TRIM7, TRIP6, TSPAN31, TYK2, UBAC2, UBE2E2, UBL3, UFSP1, VMP1, WDR4, WDR82, WHAMM, XPO5, XRRA1, YPEL4, ZBTB44, ZDHHC19, ZDHHC2, ZKSCAN4, ZNF100, ZNF205, ZNF25, ZNF425, ZNF429, ZNF430, ZNF493, ZNF816
